Gene lists read by software from the paper's tables and supplementary files (Rummagene). Names were converted to human gene symbols, whatever the organism studied; row order is not kept.

Genes (7): ATP5PF, F2, F3, F5, F7, F8, F9
Column: ijn-16-6395.nxml--Formula
Caption: percentage drug dissolution efficiency. Three levels were assigned to each factor, as presented in (**Table 1**)  Experimental Runs Independent Variables (Formulation Variables) of the 32 Full Factorial Experimental DesignX1: Oil Conc (%)F1F2F3F4F5F6F7F8F9

Paper: PMC8456549
